Paper: PMC8485550
Gene lists read by software from the paper's tables and supplementary files (Rummagene). Names were converted to human gene symbols, whatever the organism studied; row order is not kept.

Column: 12891_2021_Article_4700.nxml--Patient_ID
Caption: period. Patients’ genotype, disease-specific characteristics and treatment overview are summarized in Tables 1 and **2**  Overview of patients main clinical and genetic findings as well as treatment used (n = 11)p1p2p3p4p5p6p7p8p9p10p11
Genes (5): EXOSC10, EXOSC2, EXOSC6, EXOSC8, EXOSC9
